Paper: PMC7376568
Gene lists read by software from the paper's tables and supplementary files (Rummagene). Names were converted to human gene symbols, whatever the organism studied; row order is not kept.

Column: ao9b04195.nxml--mRNA
Caption: three miRNAs including hsa-let-7d-5p, hsa-let-7e-5p, and hsa-miR-106b-5p. Specifically, the results were shown in Tables 6–**8**  Top 15 mRNA Related to hsa-miR-106b-5p Predicted by MIPDHNTRK2ATAT1FLT1NLNPBX3PGRRASA1
Genes (8): PAX6 MCL1 EGLN1 FXN PPP2R5C FAS SLC6A4 GPD2

Column: ao9b04195.nxml--mRNA_1
Genes (7): ATAT1 RASA1 FLT1 PBX3 NLN NTRK2 PGR
